Source: Rummagene, which extracts columns of genes from supplementary tables. Genes are given as human symbols even where the study used another organism, and not in the table's order.

Genes (11): DKC1 GAR1 NHP2 NONO NOP10 PML PSPC1 SFPQ TINF2 TPP1 WRAP53
Column: 41467_2025_60924_MOESM1_ESM.pdf-0-Target

Paper: PMC12218506
